Gene lists read by software from the paper's tables and supplementary files (Rummagene). Names were converted to human gene symbols, whatever the organism studied; row order is not kept.

Genes (2000): SAFB, MCM7, GOLT1B, HSDL2, BRIX1, IGF2R, RAB8B, CTSA, SMC1A, IGF2BP2, PSMC1, PABPC1L2A, COPE, AP3B1, DCXR, SRP72, BRPF1, RPS11, DERL2, SOD1, ZMPSTE24, IST1, SNX5, CCS, SPRR2A, SBSN, MADD, GBF1, MAPRE1, TUFM, YWHAE, IGF2BP3, DDB1, GGCT, NMT1, SCGB1D2, PFDN1, GM2A, SF3B2, OPRPN, INPP1, VKORC1L1, GMPS, CPS1, RPL32, MAP1S, SNX2, CNN2, FBL, PSMC3, LONP1, TRIP10, GLG1, HUWE1, HSPA9, STT3A, RPL23, NUCB2, DDAH1, AIP, DRG1, H1-3, PSMB7, ZC3H18, KRT33A, HSPB1, PTK2, RAN, PSAPL1, PRDX3, NOP58, TPP1, POM121L2, FERMT2, XPO1, USP10, KRT84, DCTN3, SMARCC2, DHX9, LCP1, IDH2, HLA-A, HNRNPUL1, SPRR1B, HLA-DRA, NEDD4L, EIF4E, GAPDH, ME1, YIPF5, MYCBP2, NPEPPS, ATP1B3, EIF4A3, NCOA5, MT-CO2, TGM5, NUP210, CBR1, SKIC8, PATL1, KRT80, STS, DIS3, EDC3, CRYZ, TMEM214, NIT2, LIN7C, DYNC1LI1, GSDMA, TMED7, COX7A2, PSMF1, CLPX, MT-ND5, SUCLG1, DSG2, SERPINB7, ABHD10, MACROH2A1, PCCA, ATAD3A, TMPPE, RPSA, NUCLEOLIN, SPATS2L, RTN4, CPNE3, SRSF7, GLUL, ATP13A1, HNRNPM, GPD2, NAT10, LGALS3BP, LGALS7, BCAP31, HINT2, PRPF3, TIAL1, METAP1, ERP44, KRT5, CTPS2, NME2, RAB7A, POR, LTA4H, NME1, PLOD1, EIF2S3, ALOX12B, AARS2, PSMB4, HMGN2, RNPS1, TGM2, DMKN, IL36G, NDC1, MGST1, DYNC1I2, ABCE1, DDX1, APOBEC3F, PABPC1, RBM12, PRSS1, DLAT, ANXA3, SYPL1, PLEKHA5, PHB2, KRT35, FGG, SEMG2, EPS8L2, MUC5B, PKP2, RPL10, SRSF6, CALML3, SCGB2A2, YBX1, UBAP2L, TXLNG, SRI, TMEM43, CLIP2, SNRPA, NDUFV2, ACTR1A, ACP3, FARSA, CCT8, KIAA1586, NUP107, TAF15, DSC3, SPTLC1, PIGU, LARP1, FABP5, KRT82, MT-ND4, FLNC, VPS13C, H1-5, EFTUD2, SERPINB3, MDH2, PDIA4, RBMXL2, FAM120A, SMC4, PLBD1, KPNA6, CGN, HSD17B11, TUBA4A, RC3H2, MACF1, ACSL4, FGB, NSFL1C, AP1G1, CRABP2, HACL2, PSMD3, ZC3H7B, PPFIA1, SOAT1, YARS2, CALML5, ACAT1, TPM3, ATP6V0D1, VPS26A, MYBBP1A, HSPBP1, PDXDC1, CDH2, SLIRP, DPP3, KRT7, UBQLN1, EIF5A, UFM1, VPS36, PRMT3, PAK4, MPDU1, CORO1C, MYH4, RPL37A, SACM1L, GDI2, DTD1, TM9SF1, UBE2L3, FASN, FADS1, CAMSAP3, RSL1D1, USP39, SORD, KRT39, EIF3K, NUDT21, STMN1, DNMT1, SMU1, CKM, CATSPERD, CLU, STOML2, YOD1, LSM14B, UFL1, MMS19, ANKHD1, RPS2, SH3GL1, CDC42, SNRPA1, NOB1, BKGD, RPL28, DHX16, RBM25, CKB, DNAJA1, CTNNB1, LBR, SRSF5, ECPAS, IQGAP2, LPCAT3, RPL30, SNRNP70, BLVRA, HRNR, PRKD3, SFN, RABGAP1L, WTAP, MTCH2, LRRC40, PRRC2B, DNM1L, PKP1, TMED4, CCDC124, PCMT1, RBM26, ZYX, ADSL, NARS1, ARHGAP35, TXNDC5, EI24, DNAJB11, YARS1, S100A8, EIF2AK2, PDCD5, SSR3, FADS2, ACADM, MELTF, LIMD1, LSM4, RAC1, IFT25, RSU1, API5, RAB6A, RRP12, TFCP2, FH, SERPINA12, TRIM71, TMX1, FASTKD2, COASY, EZR, AKR1C3, CSTF2, MAP4, EIF2A, PPIH, ELANE, EXOC1, PEBP1, RPL27A, ACSS3, U2AF2, CST6, TPT1, PSMA7, GTF2I, SMC3, RPS15A, AGPS, PSMD5, RBM12B, RPL6, VDAC1, HBB, TTF2, ELOVL1, PCM1, CSE1L, CCT2, CPSF6, JUP, IDH3A, MAST4, GSR, KRT18, PRKAR1A, TOP3A, UBA1, USP5, RBBP4, ALDH2, TSFM, AKAP8L, PPA1, EEF1A1, AIMP2, DMRT1, HTT, VTN, TRMT10C, ATP6V1A, PSMD12, SMS, ERP29, MYH14, SEC61A1, RARS1, HEPHL1, TOP2A, NUGGC, S100A2, AMY1A, TREX2, RTCB, SCAMP3, YWHAB, PARP14, PCYOX1, TDRD15, PLCG1, NUP35, TST, STAM2, AGMAT, CNOT2, RBM4, DHRS7, FLG, LDHA, ASNS, ACAA2, SLC25A3, SMARCC1, URB1, STIP1, MBNL1, ARHGAP1, PRPH, RPS9, CENPV, KRT40, PTPN11, MBOAT7, PCK2, FLNB, FLG2, KRT6B, KLK6, ATP5PB, EXOSC3, PAICS, SLC3A2, SEC16A, CCT7, ABCF2, HSPE1, CRISP3, CAPG, CLTA, PFKM, RPL12, SRSF2, ELAVL1, OSBPL11, FKBP8, EHD1, COPA, RPL21, NACA, SYNCRIP, NUDT5, TXLNA, ATP12A, DUSP14, FAF2, GART, RPS4X, HAL, DNAJC7, SNU13, CKAP2, HNRNPU, KRT19, KRT76, NRAP, CBX3, TMEM165, FNDC3B, AMPD2, TIA1, RPL14, GK, CIP2A, ARAF, MTCH1, HNRNPA1, SQSTM1, LGALS3, UQCRC2, KIF1C, GSTP1, EIF4B, ATIC, OLA1, TIMM44, TIMM13, ATP5F1B, UBE2M, SNRPB, TMSB10, RPL31, QKI, ARL1, TBK1, UQCRC1, PRKDC, SUGP2, ASAH1, RPL9, SPTAN1, DECR1, STRN3, HSPD1, CYB5R3, CCDC158, ALDOC, CNBP, RAB1A, ETFA, S100A7, LNPK, AHCY, PPP2R1A, LAMB4, STEAP4, NUP160, DUSP3, GBE1, NDUFA11, UQCR10, SLC35B2, VDAC3, HMGA2, ARHGEF40, AIFM1, RPL29, SLC25A5, HMGN1, PSMB5, TXNDC17, SNRNP200, POTEE, SCAF4, RANBP1, EIF3A, ISOC1, ALKBH8, NIN, BPNT1, LSG1, TPR, MCM6, TARDBP, CCAR2, EIF4A1, RDH12, IQGAP1, SARNP, TGM1, CARM1, DAZAP1, DSTN, RPL26, PYGL, RPL38, IMPA1, GLS, ZNF638, EXOSC9, ATP5ME, LIMS1, PNMA3, HM13, LRRFIP2, LGALSL, DHX29, ATP1A1, CSTB, RACK1, MGST2, COL1A2, TECR, SUMO2, ARF6, NCCRP1, BLMH, PDCD6, UNC45A, CENPE, PHGDH, CIT, MYH2, COX4I1, SNRPD1, TMEM167A, ACADSB, KLC2, KRT17, GANAB, ETFB, FKBP11, FIP1L1, CST1, FLNA, NAPG, CEP131, VAPB, MYL6, RPS25, RPS18, EIF3G, TUBB3, EIF3F, ANXA1, IARS1, DYNLRB1, TWNK, ELMOD2, HAT1, H1-2, EIF4ENIF1, KRTAP3-1, RPL5, SLC16A1, AK2, TUBB6, CTTN, HNRNPR, NCAPH, CALB1, ANXA7, SNW1, SRP68, SEPTIN2, ARHGDIA, H2BC18, A2ML1, RPLP0, APMAP, EIF3C, SRRT, MAGOH, NEDD8, CEPT1, KLK10, WNT1, AKR1A1, GOLGA4, MCM4, ARCN1, ELOF1, DARS1, TDRD3, RBBP7, HNRNPF, RPS27L, MAPK1, XRCC6, FUBP1, MAGEB2, ACADVL, NSUN2, KRT72, ALDOA, NDUFS3, PSMC5, SNRPD3, CCT3, CAPZA2, CLIC1, CSTF3, IL36RN, SART1, GEMIN4, DCTN2, AP1M1, GSTO1, SNX1, CCT5, RNMT, ARG2, HSP90B1, CAND1, YLPM1, SYAP1, SCFD1, SDR9C7, DSG1, CPSF1, TMEM39A, TWF1, MARS1, PAIP1, CRYAB, KRT27, ARPC1B, PPP1CA, SNRPD2, YWHAQ, IGF2BP1, NUTF2, KLK7, AGT, GLUD1, TPRG1, EVX2, ANXA5, PMPCB, MDH1, RPS6, PGAM4, ITGAV, HELZ2, PTDSS1, C1QBP, BCAS2, SMG1, EIF3M, KPLCE, EPPK1, ALDH1A1, PELO, BOLA2, PPP1CB, DDOST, SPTBN2, SNX9, RPAP3, TPM2, IPO7, CSRP1, GEMIN5, HNRNPA3, RPL7, CDC37, MT-ND1, GOT1, TMED2, EGLN1, DSC1, HMGA1, SLC25A10, KRT6A, RPS20, KPRP, KRT8, KRT71, VPS4B, PA2G4, SOD2, VKORC1, AGL, LSM14A, FKBP1A, LCN1, AFAP1L1, CAPZA1, TFRC, ADD1, CALR, RPS3, KDM2A, STAU1, CPNE9, PRKRA, SPRR2F, CLASP2, GARS1, HNRNPUL2, LHFPL2, ARHGAP5, PRPF38A, TMED10, RPN1, OTUD4, HNRNPAB, CYB561D2, HCFC1, ADAR, CROCC2, ALDH9A1, CAP1, RPA1, EMG1, RAB8A, PABPN1, MYL11, APOB, RAB10, CANX, H1-0, PTPN23, PSMC6, ERAP1, CHORDC1, MSI1, PARP9, RANGAP1, PPIA, MCCC2, VIL1, PTBP3, SEC13, ELP1, CRELD2, ACSL3, RHBDD2, RAB14, TNS1, ZC3HAV1L, EIF5B, ASPH, DBI, DYNLL1, SPINK5, VASP, GNL1, PQBP1, MYH6, EEA1, SASS6, FOCAD, A1CF, GC, DHCR7, CEP170, KRT86, TPM1, PSMD11, PRDX1, TAX1BP1, ACTB, EIF2S1, PRKACA, ISL1, NOP2, TFG, LMAN2, ACTN2, RPS10, CPSF3, CYCS, PSMD13, GIPC1, TMEM263, GRHPR, GRK2, PRSS3, AGO2, YTHDC1, ATP2B1, MCM2, ALOXE3, AHSG, CYFIP1, SERPINB2, DIP2B, ENAH, SEC24A, PSMA3, AAMP, CSK, HMOX1, DDX17, ADSS2, LRRC47, CDK1, ANXA11, ECH1, FARSB, PDCD11, ACACA, CTPS1, DEGS1, EIF3E, MTREX, SERPINB12, TJP1, NHERF1, CALD1, VPS35, APPL1, PRPS1, ADGRG4, ASCC3, GNG12, CNOT1, AKAP1, PRDX5, XRN2, KARS1, BPIFA1, ZCCHC3, THRAP3, LMAN1, PCBP2, PSMA4, TSLIG3A, SEMG1, LARP4B, TPP2, AZGP1, DPYSL2, ENO3, UBE2K, C3, HNRNPK, CACYBP, ACO2, PLA2G4E, GMFB, EPS15L1, VIRMA, SNRPB2, CTNNBL1, RHOA, RPS24, LACRT, CKAP4, RAB32, YIF1B, TALDO1, TTLL12, ABCF1, CSPP1, LARS1, MAL2, GFM1, PZP, EFL1, MPO, PPP1R12A, HELZ, RPS16, MYO1B, STAM, BCLAF1, NUP205, KRT16, PCNA, SLC25A13, XYLB, PRRC2A, WDR77, G3BP2, KPNA2, SERPINA3, KNG1, CORO7, JCHAIN, EDF1, AP1S1, HNRNPA2B1, TES, CTSD, HDLBP, LAMP1, SAR1A, ATP5MG, ACAD9, SRP9, RPL17, NIPSNAP1, TRAF2, DKC1, SSRP1, SERPINA9, IMPDH2, RDX, KRT79, H1-4, XRCC5, TBCB, JAGN1, MPST, ARPC5, NCKAP1, QARS1, ARG1, SCGB2A1, DDX21, RPL10A, ERGIC2, NPM1, KPNA3, GRPEL1, AHCYL2, MTDH, DOCK8, TRAP1, UBE2N, HNRNPH1, SEPTIN11, NUP93, SERBP1, HARS1, LDHB, LSM7, SRPRB, PSMB3, FAU, AK1, KNDC1, SRSF4, ATXN10, PNPT1, CMAS, TUBA1C, MIA3, NAP1L1, CMIP, RAB3B, RPS28, ACTR3, HECTD1, SNRNP40, MTAP, SNRPF, ECHS1, COL1A1, RAB3A, COPZ1, SMG5, PSMD2, IGLL5, GSN, S100A10, CTNNA1, GNB1, SRSF9, MTHFD1L, TCP1, PGAM1, USP24, FAS, MED14, TCOF1, PRMT1, HSPA5, PICALM, KRT4, ELP3, GLB1, IPO5, PNP, NOP56, HNRNPA0, HDAC2, YWHAZ, PAFAH1B1, YTHDF2, ATG3, ZG16B, SEPTIN9, RAB43, KRT33B, ERC1, GALK1, EIF2S2, RFT1, OAS3, SPATS2, NOL11, CAPZB, PDLIM1, TMEM33, HSD17B10, RBM3, USP9X, PPIF, TPM4, AP3D1, MLEC, COPG1, SCCPDH, PSMB2, KRT36, ATP5PO, SKIC3, ZNFX1, SNRPC, ADISSP, ST13, SCGB1D1, AP2A2, CAPN1, PTGR1, DTX3L, MATR3, PPIG, BPIFB1, PUM2, EPB41L2, SF3B6, NFXL1, IPO4, SPTBN1, NDUFB5, TUBB, MYH9, UGDH, WDR1, ERH, DCP2, ROCK1, PDIA6, NCAPD2, SELENBP1, EIF3D, KRT1, KRT15, CCNK, NUFIP2, FDPS, SMR3B, MAOB, NONO, ZC3HAV1, ECI1, HNRNPH2, EML4, NSDHL, WDR35, MED19, RPS29, YIF1A, KRT38, EIF4A2, PPIB, KLHDC8A, HPX, DCTN1, RPL24, KRT13, CLTC, LDHC, DDX20, SHFL, NOLC1, NCAPG, PSAT1, BOLA3, KPNB1, RPS17, CST5, ENO1, U2SURP, NUDC, SRSF11, SRSF1, TBCA, PHB1, LYZ, BTF3, RPL15, ANXA4, ZW10, RPS6KA3, YTHDF3, ARFGAP2, THOC6, GSS, KIF2A, CNOT12, WBP11, SGCE, PSMA1, SERPINB1, CYP51A1, USP14, DAD1, RAB1B, RPS21, LPP, NSF, SCD, RBM8A, PRMT5, EIF2B4, TRA2B, C8orf33, HSD17B12, SAMM50, TRIM25, LSM6, MTTP, UACA, PTCD3, COG3, PKP3, NAGK, VAPA, ARPC4, CDSN, LCLAT1, PAFAH1B2, PREP, PRPF6, B2M, CDK2, CSTA, LIN28B, RTRAF, MYO18A, PDIA3, S100A14, PUS1, QPCT, PUM1, HNRNPL, HADHA, IVL, TOPBP1, KRT81, GTPBP1, ERO1A, ARF4, H1-10, EPRS1, LSM3, ACP7, TXNL1, SEC63, DHX36, ANXA2, HP1BP3, CTSG, KRT77, PSMD6, HACD3, LY6G6C, TBL3, ACAT2, KIF21A, AFG3L2, COL6A3, TMEM109, DHH, CTSC, SLC16A3, HSPA8, APOH, BZW2, ZNF207, MTHFD1, POLDIP3, PSMC2, DYNC1H1, IMPA2, P4HB, CDV3, TFAM, CLIP1, PON2, ARF5, SRSF3, RPL13A, ACOT7, KRT31, PSAP, TXNRD1, EIF4G1, SACK1H, ACTN1, NEU2, SEC11A, PUF60, TCHH, HNRNPA1L2, TM9SF2, ZNF598, HEXB, PSMD14, SHMT2, AGO1, RPL3, PTPN1, SF3A3, STAT1, ACIN1, LUC7L3, PSMA2, PIR, PSMA5, EEF2, GFPT1, TM9SF4, SON, FKBP4, RPL22, MOGS, SF3B4, TJP2, SELENOI, FXR1, PREB, SND1, ACTG1, KRT24, MARF1, NUBPL, HNRNPH3, ARAP1, G3BP1, PAK2, KIF7, RAB3GAP1, DDX39A, TMED5, SRSF10, FMR1, BPIFB2, EIF4G3, LMNA, RPS27, SUGT1, GPNMB, RPS3A, DLD, YWHAG, KRT28, G6PD, MCCC1, DUSP9, YTHDF1, PGD, XRN1, ESD, UBXN4, CAPN7, CTSB, AP2A1, FUBP3, CORO1B, CPNE2, PURA, RCC2, CASP14, PGK1, SEC61B, SLC25A6, RPS14, PRDX6, ATXN2L, EIF3H, VARS1, PYM1, PRDX4, PPP1CC, UBE2V1, PRPF40A, UAP1L1, DMBT1, ROCK2, GSPT2, TNS3, IDH1, TRIM29, MRPL40, GDA, PYGB, SSBP1, SUPV3L1, PNN, ACTN4, TF, TNPO3, GRSF1, PITPNB, ALDH18A1, RPL18A, SUCLA2, H2AC21, SMG6, VWA8, NAA25, EIF3L, HINT1, RPL35A, EWSR1, HBA1, RPN2, HNRNPDL, SLC37A4, AHCYL1, SPECC1L, PLS3, SRRM2, DDX3X, ZNF326, CERS2, OSBPL8, RPL19, OSTC, TACC3, SLC35E1, MYO6, BSG, TRIM56, AGFG1, HSPA4L, CAPRIN1, PKN2, DYNLT1, RPS12, LARP4, TLN2, TLN1, HGS, AGMO, KRT6C, SMC2, EGFR, HNRNPC, M6PR, RUVBL1, RPL27, VAC14, CSNK1A1, SPRR2G, PSMD8, EIF1AX, SF3B1, UBR4, KRT23, COPS3, ADH5, SMG7, MTPN, COX5B, HDAC6, EEF1D, PRR4, EEF1E1, PSMA6, RAB5C, TRANK1, CRMP1, CST3, GBA1, GPI, ABCD3, LSM2, SETD3, U2AF1L4, DDX42, DDX27, PLAA, MCM5, ACAA1, NASP, TPI1, BPIFA2, LTF, VTA1, PRXL2A, APEX1, CHERP, TTC34, APOA1, SLTM, VCL, PCCB, SFPQ, COG2, CDC5L, RPL36A, MRPL16, MKRN2, DDX47, HNRNPD, MAP3K7, CALCOCO2, SNTB1, CFAP99, CWC15, PDAP1, ALYREF, FNDC3A, ARPC1A, PCBP1, NNT, CIRBP, CAMK2D, DNAJA2, PRRC2C, NLE1, IDI1, CST4, YWHAH, RPLP2, VDAC2, CKAP5, KHDRBS1, TMX2, HMGCS1, RAB18, SLC2A1, STOM, UPF2, MAP3K20, CNN3, RPL23A, G6PC3, PRPF19, PDHB, KRT2, CNDP2, FDFT1, EBNA1BP2, AGR2, TMEM205, STAU2, APRT, ACP1, SSR4, AHNAK, AAAS, FN1, PAWR, SERPINH1, NADK2, ATP6V0A1, CSTF1, SF1, RPS19, AARS1, RPL4, ATP6V1B2, CFL1, ATXN2, KRT74, VPS4A, PDLIM5, KEAP1, PARK7, DDX5, SRPRA, MYH10, RPS8, NPM3, RCN2, STX7, RPS26, CYC1, A2M, SLC7A5, ACSF2, TOP3B, AFDN, ATP5F1C, PGM1, PLCD1, HP, HMGB2, SNRPE, TMEM147, FEN1, AIG1, SLC67A1, CAP2, CELF1, SMN1, TMEM106B, CAST, AGFG2, ARIH1, TM9SF3, ERLIN2, PIK3CG, HMGB1, CKMT1A, EEF1G, POLDIP2, RRM1, UBE2O, OTUB1, DNAJB1, H4C1, EIF3J, EIF6, MOV10, TOMM34, TKT, TRIP4, KRT9, CPSF7, KHSRP, RPL11, RUVBL2, CREG1, MYDGF, GAPVD1, ACTC1, CHCHD3, NDUFS1, TUT7, FUS, CRB1, SSB, SRP14, GOLGB1, EBP, HSP90AA1, SEC23B, SLC25A11, ACLY, TRUB1, COX5A, FBLL1, WARS1, IMMT, SKIC2, AP1B1, HSPA4, RPS23, PDLIM7, CCDC86, KRT14, FAHD1, AHSA1, RAB27A, PSMG1, SURF4, DDX23, NPC2, CASK, TNPO1, AP3M1, FASTKD4, SEC31A, RPL35, LRRC15, PPP1R3A, ARPC2, IDE, SF3B3, SART3, UPF3B, CNOT3, KRT10, MAT2A, DSP, TOLLIP, TRIM28, TAGLN2, RCE1, RAB25, KRT78, PC, NUP155, ELOVL5, DERL1, VAT1, DDX46, SUB1, USO1, APOD, SEC24C, RNH1, RBM47, H1-1, PHLDB2, ALOX15B, VPS16, SAP18, CMPK1, PPFIA4, CTSV, PIN1, FCGBP, LSM5, KRT73, PTBP1, OAT, VCP, SEC24D, HACD2, NAMPT, SLC1A5, PARP12, H3C1, COPB1, NUP133, PLEC, ATP13A3, FABP1, ACTA1, PARP1, IARS2, SCYL1, KRT75, ACOT9, LRCH3, ACTR2, PDCD6IP, YBX3, LSM12, CCNB1, ALDH7A1, RALY, NDUFA8, OSTF1, MSMO1, LUC7L, PDPR, RPS13, ESYT1, HSD17B4, ACTN3, RPS5, EDC4, BUB3, MSI2, GYS1, ALB, EIF4G2, RPL18, DDX39B, MYH1, FSCN1, SEC14L1, SRRM1, SEPTIN7, MT-ATP6, EXOSC10, EXOC8, PIGR, PSMC4, PEG10, YTHDC2, PRPF8, TMOD3, RPL8, SERPINB5, TUBAL3, RAB13, ADIPOQ, RO60, ASPRV1, RDH11, WNK1, RAB2A, NDRG2, EIF3B, STRAP, CSDE1, CRKL, APEH, ANXA6, DHX57, ILF2, ETF1, DHX30, ILF3, PIP, HYOU1, FLII, DHX15, RBM14, KIF5B, SH3RF3, ATL3, LRPPRC, EEF1B2, CAT, NCBP1, KRT32, CARHSP1, KRT3, UBAP2, GDPD3, OSBPL9, SPCS2, DLST, PTGES3, TRIM26, PPP6C, CLUH, GCN1, CDHR3, DIAPH1, DBNL, PYCR1, LMNB1, SEC22B, KRT83, CDK5RAP3, DDX6, GOT2, ATP5F1A, EIF5, SLC75A1, MAP1B, TMPO, TMED9, KNTC1, KRT25, HSPH1, PFDN2, ACTBL2, DTYMK, TYMP, BZW1, KRT85, RAB21, LORICRIN, DCP1B, SLPI, ARPC3, PACSIN2, TOP1, POF1B, CPA4, ALAD, RBMX, AIMP1, SEC23A, ZC3H7A, DDX18, NAPA, NQO1, COMT, NPR2, DOCK7, CCT4, ALDH3A2, RCC1, RPL7A, RPL36AL, STT3B, NAP1L4, GORASP2, ATP6V1E1, SPRR2D, RANBP2, CTSH, TXN2, S100A16, FGA, CDA, DBN1, RPLP1, MIF, PRDX2, FXR2, MEX3A, LUC7L2, ANP32E, BLOC1S2, SYMPK, LAP3, AKR1C2, THOC2, RAD50, NPLOC4, CPNE1, KTN1, UPF1, DHCR24, LETM1, NUP214, PPHLN1, TUBB2A, PHOX2B, HSP90AB1, TRAM1, ECM1, PRP4K, CTNND1, TRMT112, SF3A2, HDGF, TUBB8B, UCHL1, ALDH1A3, COPG2, ATP2A2, FKBP3, TCERG1, OSBP, PSMB6, RNF31, NFX1, CIAPIN1, PLIN2, PMPCA, RNASE7, SUPT16H, S100A11, NCEH1, CNOT9, PSMD1, CLINT1, LASP1, CORO1A, LRRC59, RPS7, TUBB4B, RPL13, PALLD, RASAL3, PKM, RPS27A, SERPINB4, PFN1, RRBP1, SERPINA1, CHMP4B, TBL2, EIF4H, AP2B1, GSPT1, DEK, CFAP73, PURB, SUPT5H, GLRX3, PTPRA, SEH1L, TOMM40, RNF214, KIF13B, PYCR2, TXN, CAD, GNB2, RBM39, GLO1, PPIL3, DNAJC2, S100P, DNM2, SEPTIN10, HADHB, HNMT, SMARCE1, COPB2, PDCD10, SARS1, PDHA1, VSIG8, CS, PABPC4, SSR1, NDUFA13, SHTN1, MCM3, DCP1A, CP, CCT6A, NCKAP5L, PLD3, SPCS3, SMG8, PSPC1, DNAJA3, CDH16, GDI1, LCN2, EIF1, SF3A1, ATP1B1, PMVK, EVPL, TGM3, S100A9, HIGD1A, HBS1L, UTRN, DCD, RPS15, GLOD4, EPHX3, PSMD10, EIF3I, SESN2, LYPLA1, DERPC, GIGYF2, OXSR1, CBX5, TRA2A, SAFB2, TCAF1, CAGE1, PSMB1, GGH, KRT34, MCRIP1, TANGO6, MANF, NXF1
Column: pr3c00506_si_003.xlsx-ORF8_RNA_vs_Scr_8H-Gene

Genes (1976): CAPN7, PSMG1, CDK2, HMGB2, EIF2S1, PSMC5, ARHGAP1, COX5A, ATL3, LSM14A, TUFM, HSD17B4, SYAP1, NAMPT, SCGB2A1, LRRC47, CAP2, KRT17, LSM5, PRDX6, GBE1, TSLIG3A, WARS1, MCM3, SNRPF, MT-ND4, NME2, CKAP5, CST1, RAB13, EEF1B2, TGM3, FKBP11, ADGRG4, H1-10, HSP90AB1, CSTA, UQCR10, FUS, DSTN, BPIFA1, EEF1G, GNB1, SNW1, DDX23, VTA1, VKORC1L1, RPS15, AKAP1, RBM14, MCM2, CNOT1, SLC2A1, RBM26, ACAD9, KTN1, ZC3HAV1L, PICALM, DDX1, MRPL16, CMAS, CTPS1, DCP2, HNRNPK, PSMD6, ACADM, RAB5C, PRKRA, SLC25A10, ACSL3, HSPD1, TIA1, LMNA, SRP72, NCAPD2, DNAJC7, VIL1, EIF3K, SMN1, IGLL5, TES, EEF2, EIF5A, RASAL3, ADSS2, MTCH1, CALCOCO2, TOP1, DRG1, SLC7A5, BPNT1, UACA, TGM1, SHROOM4, HNRNPA3, NUP35, RBMX, TST, MOV10, RAB1B, AHSG, MCM5, IQGAP2, RRP12, FEN1, ATP6V1A, CYGB, LETM1, MTPN, FXR2, DYNC1I2, ALDH2, MYH1, SF3A2, SSBP1, AARSD1, RPS5, DDX39A, UBE2N, CLINT1, LRCH3, ARCN1, SACK1H, TARDBP, SLC16A3, TNPO1, SLC25A6, AFDN, CYCS, MCTS1, NARS1, RNASE7, COASY, MCM7, GBA1, DNAJB11, RPL31, TBCA, RPL12, RCC1, CLTC, ANXA1, MAGEB2, AHCYL1, KIF1C, LONP1, ALDOA, CAPRIN1, SUCLA2, TOPBP1, DSC1, SRSF10, CNPY2, TPD52, CDH2, DCD, CARM1, ERO1A, POLDIP2, PNN, BRPF1, HBB, SCCPDH, SRP9, MOGS, SCD, RAB8A, PREB, DERL2, KRT4, PFDN1, LMO7, HNRNPF, STAU2, NOP56, IMPA1, TAX1BP1, API5, KNTC1, FNDC3A, PDLIM5, GSPT1, RPN1, SPRR2F, DHX9, EIF2S2, RPLP1, MAP3K7, ACTG1, SNRPA, EIF4A2, TXNDC17, POLDIP3, RAB24, RPS13, UBE2V1, SPTAN1, SPATS2L, BLOC1S2, KIF2C, SEC61A1, PMVK, METAP1, SMC3, CLUH, RPL7A, ANP32E, PSMA5, FARSA, PSMD8, XPO1, FDFT1, TUT7, ATP6V0A1, TOP3A, MYO18A, IST1, SEC24D, LAMB4, HMGB1, OAS3, UTRN, GARS1, YOD1, ATP5F1C, NHERF1, ENO3, AIG1, RPS6, KRT8, MAPK1, CCAR2, TJP2, KRT5, PRKACA, PHGDH, HADHB, MYH2, FASTKD4, TRIM29, TRIM28, TFG, ECHS1, ALDH1B1, MT-ATP6, LASP1, S100P, CAPN1, PSPC1, PURB, ACACA, COPE, PPIL3, FH, EIF2B4, GOT1, IL36RN, HIGD1A, H1-3, ASPRV1, GSTP1, RBM8A, GGCT, PABPC4, NXF1, STOM, HNRNPD, DLD, RPL35, APEX1, HNRNPUL2, SARNP, ACOT7, RPL27A, PLD3, TMED5, POF1B, SERPINB7, TPR, ETF1, ATL2, GORASP2, RPL19, ZYX, SRSF6, ERP29, CTSG, SELENBP1, CRMP1, DKC1, EBP, SERPINB4, RPL22, HP, CSNK1A1, AKR1C3, TBL2, UMPS, SLC25A3, MTAP, HSD17B10, PFKL, RBMS1, PHB2, DSG1, IGF2BP1, EIF3B, GANAB, RBM12, SHFL, CDC5L, TPM3, HNRNPU, CCT4, SH3RF3, CPSF7, KRT6B, ARG1, PLS3, LUC7L3, SLTM, NCKAP5L, SMC1A, CD2AP, SNRPE, EIF1, CTTN, ARFGAP2, RPS27A, AGR2, UBXN1, RPS8, CYB5R3, RDX, YTHDC2, MPO, ATP5MG, CPSF6, ZMPSTE24, HP1BP3, RFT1, FBL, KRT78, PDPR, SNRNP200, RSL1D1, PTPN1, PDCD6IP, PAWR, HACL2, RPL14, SRP68, XRN1, LSM1, ZNF207, ARF6, SOD2, KRT86, TM9SF2, PITPNB, SKIC2, LRRC15, BTF3, MDH1, AHSA1, HNRNPA1, RBM25, S100A16, LRRFIP2, CAGE1, NME1, PUM1, CIP2A, HEXB, ME1, XRN2, LSM14B, CRYAB, NASP, ALOXE3, MSMO1, KRT32, H4C1, TCHH, GRHPR, APOD, PTPN11, DCP1A, COL6A3, BLVRA, FAHD1, GALK1, NSF, PPIA, NPEPPS, PQBP1, BZW1, S100A11, RPL9, KRT9, IPO7, PRKD3, DNAJA3, ERC1, SH3GL1, PSMB1, ABCF2, TPRG1, LMAN2, KRT27, SRSF1, SRSF5, ATP5PO, GEMIN4, EIF2D, DDX6, NEU2, RNH1, KARS1, KIF5B, TPI1, QKI, CNBP, CORO1B, SNRPD2, SESN2, KRT13, PTCD3, GDA, GOT2, UBE2M, FDPS, MAP1B, TTC34, GIGYF1, FAF2, UFL1, CNN2, KPLCE, NUP93, STRAP, ZCCHC3, ZNFX1, SLC67A1, FARSB, KRT6A, RPS7, PDLIM7, LGALSL, EXOC8, STAU1, HNRNPAB, CLU, UBE2K, S100A2, CFL1, TMEM147, FABP5, BPIFB1, PARP9, PRMT1, ATP6V1B2, PTGES3, DSG2, FUBP1, PARP1, H1-0, FKBP3, MYH9, LDHA, GCN1, NUTF2, ATP2B1, GLUD1, DLST, KRT3, KRT81, PIGU, LPP, TFAM, STOML2, MVK, CLASP2, RHOA, MED19, METAP2, CDSN, KRT25, SAP18, TMEM43, IVL, RTRAF, NHLRC2, MEX3D, LAMP1, ADAR, DCTN2, MYL11, UBA1, APOBEC3F, COG3, PRXL2A, DAD1, PRDX2, YARS1, FADS1, CKAP4, CST4, YWHAQ, HELZ2, RPS4X, S100A9, RPS27, ITGAV, GM2A, TOM1, ALDH9A1, KIF2A, EIF3E, MAGOH, SORBS3, CANX, NIBAN2, SF3B1, RPS29, SHMT2, HNRNPA2B1, TMEM109, DDX21, TPM4, GAPDH, RPS24, URB1, SNTB1, SLC35E1, ANXA4, DDX39B, SLC25A13, EI24, MYBBP1A, ANXA2, CYC1, KRT36, NAP1L1, SEC23B, GFM1, MBOAT7, RPL13, RAB18, CFAP99, GTPBP1, ARHGEF40, DHH, MED14, SCGB1D1, ACP7, H1-5, KIF5C, LYZ, SURF4, HMGA1, ACTN1, PIR, PRRC2A, STEAP4, TMEM106B, PPP1CA, TWNK, DCXR, DUSP9, SEC31A, CAPZB, CLIP2, UPF3B, BCAS2, MTCH2, ACAT1, PRRC2B, TGM2, BCLAF1, MBNL1, SMG1, SEC61B, MSI1, IDI1, COPS3, NUBPL, ACLY, TRMT10C, ATP5MF, SQSTM1, HNRNPA0, NDUFA11, DHRS7, EIF2AK2, FCGBP, PSMB7, CRNN, CRELD2, FLG, EPS8L2, CRABP2, DNAJB1, VPS4B, FKBP1A, RPS14, EIF1AX, MIA3, ARAF, NDC1, ASPH, YWHAZ, AP3B1, VPS36, ATXN2L, NUDC, RPL24, PSMC2, SLC16A1, RANBP1, HELZ, CEP131, SMG6, SRSF2, EIF3J, UPF2, FLNA, GRK2, ARL1, RPL3, IGF2BP3, SEPTIN2, ACTA1, LTF, KRT19, S100A10, NCCRP1, PDCD5, TOP2A, KRT1, PDCD10, SSRP1, SLC3A2, SERPINB2, RAB3D, NUP133, QPCT, DPYSL2, EBNA1BP2, H3C1, MAST4, CNOT12, LSM6, ECI1, APRT, COX5B, RCC2, TIAL1, USP5, HSPA6, PDLIM1, NDUFS1, RPL11, COPG1, GSR, AFAP1L1, RBM6, MYH4, BCAP31, CENPV, CERS2, PAK4, TXN, THOC6, GPI, DDRGK1, S100A8, RPL35A, ZC3H15, HNRNPL, DEK, AK1, CPOX, PTPN23, PRR4, TUBB4B, AAAS, HINT1, NRAP, EIF2S3, CDK1, PUM2, ATP6V0D1, NDUFA8, KLHDC8A, ELAVL1, GRSF1, HYOU1, DMBT1, LACRT, MYL6, TYMP, CSK, MT-ND5, RPL10, PSAT1, FNDC3B, LTA4H, ETFB, EZR, ACP3, RPL38, TM9SF1, COX4I1, GLB1, SEC63, VDAC2, TTLL12, ACOT9, RPS28, ETFA, PSMD2, RPS9, ATP5ME, CDV3, ELP3, DYNC1H1, TUBB, MPST, TPP2, NUDT5, LRPPRC, CGN, HSPE1, EWSR1, MARF1, LIN28B, AGPS, AKR1C1, DERPC, PKN2, CCNB1, SOD1, GIPC1, PTPRA, MYDGF, PMM2, YLPM1, MEX3A, HLA-A, CALML5, SAR1A, APMAP, EEF1A1, GDI2, PAK2, MYH14, LAP3, PCBP1, DBI, CPA4, ADIPOQ, SERPINB3, HSPA9, NUP107, ARHGEF1, PPP1CC, TPM2, FGB, ARHGDIA, NCAPG, CAD, ACIN1, SF3A1, COL1A2, EIF4A1, ATIC, DYNLL1, ALOX15B, SERPINH1, COPB2, CS, PAFAH1B2, GLUL, CPNE2, TRIP10, NUCLEOLIN, EGFR, HTT, THRAP3, TMED2, SOAT1, SMC2, GSDMA, DDX20, NCBP1, PRKAR1A, RDH12, ARPC2, SYNCRIP, SLC1A5, PPA1, SPRR1B, CORO1A, NOB1, PCMT1, UGDH, KRT83, PIP, HSPA4, YIPF5, WDR77, UBE2L3, ABCE1, NFXL1, DDB1, NLRX1, MYO1B, DHX36, AP3D1, MAOB, CNOT4, SMS, MT-CO2, MYH10, SNU13, DYNC1LI1, NPM3, MYH6, CDK5RAP3, SF3B6, CAPZA2, SCYL1, NOLC1, PRPF6, ACTR2, LSM12, ELMOD2, TPT1, VAPB, MT-ND1, RANBP2, DHX16, EIF5, KLK7, CELF1, COPZ1, PPIG, EEF1E1, SUCLG1, TRIM71, ECM1, TRIM25, EXOC1, KPRP, SCGB1D2, NUFIP2, NEDD4L, LARS1, RPL36A, LORICRIN, RANGAP1, ASCC3, S100A7, IMPA2, TM9SF3, ILF3, NSDHL, AP1G1, DCP1B, FMR1, ARHGAP5, RPS26, ALOX12B, SSB, ACSS3, GK, AP2A1, TREX2, COX7A2, CLTA, PIK3CG, A1CF, TOP3B, EIF4G3, FKBP8, SART1, SUMO2, RPL37A, HSD17B11, GLG1, CTSH, LYPLA1, WTAP, RHOC, HMGN1, VPS13C, ATP6V1H, NOP58, VBP1, TMEM33, PPP1R12A, AKAP8L, TMED4, NQO1, YTHDF2, HPX, PRPH, H1-4, DTX3L, RC3H2, ARF4, TXLNG, RAB3GAP1, USP14, LGALS3, PSMC3, BKGD, ABCF1, KNDC1, SNRPC, CNOT3, H1-2, G3BP1, MSI2, GSTO1, SAMM50, STMN1, RPSA, MAL2, CDHR3, C3, CCT6A, KNG1, DNAJA1, LMNB1, ZG16B, TXNRD1, PSMA4, TALDO1, MACROH2A1, CTSC, PACSIN2, TMEM115, HAT1, IGF2R, EFL1, AKAP13, SRPRB, KPNB1, OSBPL11, TOMM40, CALR, PKP2, ARHGAP35, PRDX1, VAT1, PPIB, HINT2, LRRC59, RPS12, CSDE1, YWHAE, STT3A, H2AC21, PLAA, SON, FLG2, UFM1, CDC37, TRA2B, ACTR3, YWHAH, SRRT, TAF15, CRKL, YARS2, VWA8, KRT80, NDUFS3, ADH5, SERPINA3, LCLAT1, TPP1, DARS1, CP, ALDH3A2, ECH1, KRT31, CCT8, PSMD10, PARP14, VDAC1, UBXN4, SPTBN2, RTCB, RPS2, ELOVL5, DDX46, SSR4, ASAH1, PYCR2, TXN2, CTPS2, ROCK2, EIF3F, GRPEL1, SLC35B2, ATP2A2, VPS26A, MDH2, WDR1, PSMC6, PDCD6, DERL1, CARHSP1, ANXA6, PSAPL1, DSC3, SEC11A, USP10, ZC3H7B, P4HB, SF3B4, TM9SF4, TRIM56, EIF4A3, ABCD3, STX7, NACA, GART, TIMM13, ADSL, SRP14, SHTN1, MPDU1, RAB6A, RARS1, RPIA, EXOSC3, NUDT21, SSR1, AMPD2, SEPTIN7, ARPC1B, HNRNPA1L2, OXSR1, RPS15A, AARS1, TMEM165, FOCAD, G6PD, VPS4A, OTUD4, DBN1, IDH2, SEH1L, COPB1, GSN, RACK1, RPL23, RPL21, B2M, LCN2, PNP, HBS1L, CDC42, RPL15, ALDH1A3, HDAC2, PPIF, EIF2A, VTN, MCCC2, YBX3, SNRNP70, CYP51A1, ABHD10, RPL6, PRPS1, KIAA1586, PSMD12, COG2, ACAT2, PURA, TCN1, EGLN1, AP3M1, AGO1, PCM1, PSMA7, HACD2, KRT85, RPL7, SEMG2, SMC4, PUF60, SNX9, GDI1, DYNLRB1, LSM7, KDM2A, ESYT1, GLO1, PIGR, ANKRD28, RPAP3, TDRD15, ANXA5, TCAF1, STAM, CRB1, NCAPH, GEMIN5, WDR35, PDIA4, MTDH, PYGL, SKIC3, SNRPA1, PDHA1, EDC3, U2AF2, RAB43, HSP90AA1, SUPT16H, PGM1, EIF3M, CCDC47, CIT, SRSF9, VKORC1, STAT1, CROCC2, TMPO, HADHA, JCHAIN, TRAP1, PLIN2, ACTN3, ARPC1A, SFPQ, G6PC3, SCAMP3, SERPINB12, UBQLN1, SYPL1, MRPS17, VARS1, NUCB2, PCK2, SUB1, HNRNPR, AARS2, STAM2, CKMT1A, IARS2, ACTN4, TRA2A, DIP2B, ACTR1A, PSMF1, CHMP4B, EIF3I, ALYREF, PHB1, LSM4, TSLIG3B, DCTN1, UQCRC2, PRMT5, MTHFD1, SFN, PREP, EIF3H, NLE1, LUC7L, DHCR7, FAU, SUGP2, RPL4, PKP1, NPM1, SART3, FIP1L1, PGK1, LAMA1, ARIH1, DOCK7, RTN4, HNMT, EEF1D, CTSB, EPPK1, PLBD1, IPO5, RNPS1, DLAT, APEH, LMAN1, PHLDB2, FADS2, FGA, AHCYL2, ACSL4, TXLNA, ATP5F1A, TJP1, VCP, TUBB2A, EIF3L, MADD, HLA-DRA, DHX15, CNDP2, PPP6C, CLIP1, HDLBP, RPL18A, VDAC3, PPP2R1A, PATL1, ATP6V1E1, A2M, CTNNA1, RDH11, CCT3, SEMG1, PYGB, BLMH, SHMT1, NUP155, NFX1, GLRX3, FBLL1, ERAP1, RBMXL2, USO1, PUS1, CTSD, HAL, PSMD3, RPL27, CHCHD3, PLA2G4B, AHCY, TRMT112, RNF214, SLC75A1, PTGR1, TUBB8B, PSMC1, RAD50, AIP, AFG3L2, SF3B2, ARG2, CCT7, ISL1, RCN2, RPL5, SACM1L, NDUFB5, AGO2, XRCC6, GOLGB1, HSDL2, TDRD3, CCDC158, FASN, CORO7, ELP1, ILF2, H1-1, RBM4, PSMA3, CFAP73, TMX2, SF3A3, PRPF40A, ASNS, GNL1, GC, EIF4H, PAIP1, TUBA1C, PSMC4, CCT5, CNN3, GYS1, SLPI, PSMD5, UCHL1, LBR, PA2G4, PAFAH1B1, LIN7C, KHDRBS1, GMPS, ZNF638, UQCRC1, RPL17, PEG10, LARP4B, RABGAP1L, KRT2, TMX1, HNRNPM, HACD3, KLC2, SETD3, COL1A1, SERPINB1, RPA1, SPCS2, RUVBL1, RAB3B, TMEM39A, VAC14, BUB3, PDIA3, NIT2, VAPA, KRT15, SYMPK, RPN2, PMPCB, KRT74, SMR3B, DUSP3, CNOT9, ROCK1, S100A14, DEGS1, CAMSAP3, RPLP2, TKT, ACOX1, RPL8, BAG2, U2SURP, HNRNPUL1, HSPA8, PKM, KRT6C, SF1, RPL13A, HEPHL1, COPA, ALB, RRM2, EDC4, IMMT, U2AF1L4, PABPN1, CTNND1, STT3B, CHORDC1, RAB32, PPFIBP2, TANGO6, PSMD14, PRSS3, SCGB2A2, DMRT1, DDX3X, EMG1, HMGCS1, ISOC1, IGF2BP2, RBM12B, TOMM34, PABPC1, SPCS3, TOLLIP, HM13, PSMB5, PC, PRPF3, OTUB1, PPP1CB, HNRNPDL, AZGP1, AMY1A, CAMK2D, SRRM1, DIAPH1, SEC16A, PSMD11, CMPK1, DNAJC13, RAB14, MARS1, EHD1, TFRC, RPS19, PLCG1, CWC15, CENPE, PAICS, PRPF19, NMT1, DHX57, PSMD13, PLEKHA5, RPL10A, CTSV, PCBP2, SAFB, IPO4, ACTN2, CAPZA1, PIK3R4, VIRMA, ACTC1, JAGN1, TRIP4, PALLD, EPHX3, OPRPN, OLA1, KRT28, C1QBP, RPL36AL, PRKDC, CLPX, LSM3, GLOD4, SLIRP, NSUN2, SDR9C7, NPR2, AP1S1, ARPC4, HSPB1, WNT1, PSMB2, NDUFV2, RPL23A, ATP1B3, SSR3, EIF4ENIF1, CCDC86, SPTLC1, NDRG2, CBR1, MCM4, RPS23, SRSF7, RPL26, CPNE1, KRT79, OSBP, KRT14, SLC25A11, DSP, ENAH, PTDSS1, RAC1, COMT, HDAC6, RUVBL2, SRC, SND1, KRT76, TLN1, AIMP1, DUSP14, PLA2G4E, OSBPL8, DDX17, SLC37A4, NCEH1, SCFD1, SEC24A, USP24, MAT2A, TPD52L2, EIF3A, EIF5B, EIF4B, ATP5F1B, KRT18, BOLA3, MIF, BSG, EEA1, MCCC1, MLEC, HSPH1, PSMA1, EDF1, AP1B1, TWF1, WBP11, NEDD4, GNL3, SEC13, AIMP2, MATR3, ACTB, TMEM167A, MYO6, PMPCA, ATXN2, TMPPE, AGMAT, TFCP2, EIF4E, UBAP2, TCOF1, RAN, DCTN3, TMEM214, DBNL, RAB10, H2BC18, DHCR24, FLNB, CSPP1, CKM, YIF1B, HCFC1, PRKAR2A, HSPA5, TCERG1, UBE4B, ALDH18A1, NONO, USP9X, KIF13B, CDA, CAP1, PTBP3, LCN1, TUBB3, MAP3K20, OSTC, RPS10, TUBAL3, TF, ATAD3A, HSD17B12, FASTKD2, THOC2, ANXA7, FGG, NPC2, ATP5PB, CPNE3, EVPL, SNRPB2, PRDX5, TMEM263, RPS21, AGMO, ACADSB, POTEE, PSMA2, FKBP4, TBK1, EIF6, TCP1, ANXA11, PYCR1, QARS1, ZW10, BZW2, SRSF4, NUGGC, CYB561D2, MRPL40, RSU1, DDX42, ANKHD1, HMGN2, GSS, PGD, PSAP, ATP13A1, RAB21, FLII, NFKB1, CAND1, EPS15L1, PRDX4, ZC3HAV1, GLS, TXNL1, CIRBP, ATG3, GPD2, ACADVL, MTREX, DAZAP1, CCDC124, WDR12, UAP1L1, FUBP3, TECR, XYLB, PFN1, RPLP0, DNM1L, PIN1, TLN2, KRT23, PHOX2B, EIF3G, SEPTIN10, AKR1A1, MUC5B, TMED10, TSFM, UBR4, CSTF2, TXNDC5, OSBPL9, PCYOX1, CTSA, GAPVD1, RPS20, DECR1, MTTP, SMG8, STIP1, KRT82, EIF4G1, FXR1, SERPINA12, STS, ATP1A1, RBM3, ACAA1, HNRNPH3, RPL32, APOA1, HDGF, PPFIA4, SORD, CKAP2, ACAP2, RPL28, RPS11, PNPT1, TMED7, YTHDF1, YIF1A, GGH, ANXA3, IDH1, IDE, NOP2, NADK2, ACP1, TMEM205, PABPC1L2A, AHNAK, INF2, NAGK, NUP214, PDE4DIP, SUPV3L1, LUC7L2, KHSRP, YWHAB, SRSF11, SERPINA1, KRT84, PFKM, HNRNPH1, ALDH1A1, POLR2B, CSTB, HSPBP1, HECTD1, GNG12, ZC3H18, GBF1, ERP44, CST6, PRPF8, VASP, JUP, RRBP1, STRN3, LRRC40, PZP, AKR1C2, AIFM1, CBX5, FLNC, INPP1, USP39, CPSF3, CALD1, EPRS1, RPS18, ARPC5, TMSB10, SPRR2A, RBBP4, CCS, LHFPL2, PRSS1, PRRC2C, PSMA6, KPNA3, PDAP1, SNRPB, TUBA4A, ENO1, NUP160, PLOD1, CDH16, KRT40, PRDX3, YTHDF3, IMPDH2, SAFB2, PSMB4, HRNR, DNM2, NNT, TRUB1, KRT24, IL36G, SNRPD1, LGALS7, SRI, PTBP1, SF3B3, KPNA2, NEK9, NPLOC4, TMED9, RPL30, CACYBP, PON2, ELOVL1, KEAP1, CSRP1, CIAPIN1, GOLT1B, LNPK, KIF21A, KRT72, VPS35, ZC3H7A, RAB8B, PLEC, ADD1, CST3, RCE1, KRT71, GPNMB, TTF2, PDIA6, SEC24C, SEC22B, SARS1, SPTBN1, CASP14, SBSN, CLIC1, MTHFD1L, CKB, NAPA, ADISSP, HGS, LIMS1, EPB41L2, PPHLN1, NIN, NEDD8, IQGAP1, ALKBH8, PRPF38A, PFDN2, RBM39, MAP1S, SGIP1, PDCD11, RPL18, CHERP, PPFIA1, LARP1, TNS3, SASS6, RAB1A, APPL1, ACAA2, LSM2, PELO, PSMD1, NSFL1C, YBX1, PDHB, RBM47, KRT77, ATXN10, GNB2, RPS17, YWHAG, SGCE, TIMM44, ST13, TBCB, HBA1, CALML3, EXOSC10, NUP205, RO60, SERPINA9, CNOT2, MAP4, DIS3, KRT34, PRP4K, TGM5, AGL, PARK7, ALDH7A1, RHBDD2, CAST, SPECC1L, ZNF598, EIF3D, LSG1, C8orf33, G3BP2, M6PR, CSTF3, FABP1, CCT2, UPF1, SELENOI, CREG1, HUWE1, HMOX1, MKRN2, GFPT1, DNAJA2, SLC39A14, MCM6, CATSPERD, TAGLN2, CRYZ, ACSF2, LDHB, EVX2, PPIH, FSCN1, LY6G6C, HARS1, SUGT1, LAMC1, LARP4, NCKAP1, RPS25, ECPAS, SRPRA, DTYMK, PGAM1, KRT33A, EIF3C, IARS1, A2ML1, KRT75, NUP210, LPCAT3, NDUFA13, SNX1, RPS6KA3, PCCA, ERH, KRT7, AP1M1, ESD, RALY, PGAM4, NIPSNAP1, CORO1C, VCL, DDOST, SRSF3, SMARCC1, UNC45A, DPP3, CBX3, SRRM2, SEPTIN11, GDPD3, MACF1, DHX30, SNX2, RAB7A, CAT, MANF, CSE1L, PSMB6, FN1, SLC25A5, SERPINB5, PKP3, RPL29, SERBP1, RBBP7, KRT16, TNPO3, FAM120A, RPS27L, PCCB, SFXN1, GOLGA4, SNX5, DTD1, KRT35, UBAP2L, SNRPD3, ACO2, RPS3A, PEBP1, HNRNPC, XRCC5, NAP1L4, CASK, KLK10, AGFG1, CTNNB1, TUBB6, ERLIN2, SEC23A, ARPC3, SPATS2, KRT39, TRIM26, SEPTIN9, RPS3, MAPRE1, EFTUD2, PRMT3, HSP90B1, RAB2A, AP2B1, NCOA5, MGST2, GTF2I, OAT, EML4, GIGYF2, PCNA, TRAM1, ALAD, FERMT2, KRT73, SKIC8, KRT33B, WNK1, RPS16, KRT10, RRM1, AK2, DDX5, POM121L2, APOB, PPP1R3A, SPRR2D, MGST1, PSMB3, IDH3A, EIF4G2, HNRNPH2, LCP1, ZNF326, POR
Column: pr3c00506_si_003.xlsx-gRNA_vs_Scr_24H-Gene

Paper: PMC10804885 (part 3 of 5)
